Paper: PMC10711236
Gene lists read by software from the paper's tables and supplementary files (Rummagene). Names were converted to human gene symbols, whatever the organism studied; row order is not kept.

Column: main.nxml--Category_gene
Caption: seven of 26 genes that potentially increase AAV-mediated gene transfer/expression have associated hereditary disorders (**Table 6**)  Known variants of genes causing hereditary disorders also predicted to decrease or increase AAV-mediated gene transfer/expressionDecrease gene transfer/expressionBinding/entryNDST1B3GALT6ARF1RPSAPDGFRAeFGFR1eB4GALT1ARHGAP26eCDC42DNM1METEGFReB3GAT3SLC35B2EXT1EXT2COG7Endosome/Golgi traffickingRAB7AVPS35LVPS53ATP2C1Escape to cytoplasmATP6V0A2Increase gene transfer/expressionCapsid degradationUBA2Control of gene expressionSF3B1Host antiviral responseMRE11RAD50NBNIFNAR2OtherSLC5A2CLIC2
Genes (30): ARF1, ARHGAP26, ATP2C1, ATP6V0A2, B3GALT6, B3GAT3, B4GALT1, CDC42, CLIC2, COG7, DNM1, EGFR, EXT1, EXT2, FGFR1, IFNAR2, MET, MRE11, NBN, NDST1, PDGFRA, RAB7A, RAD50, RPSA, SF3B1, SLC35B2, SLC5A2, UBA2, VPS35L, VPS53
